Paper: PMC11576898
Source: Rummagene, which extracts columns of genes from supplementary tables. Genes are given as human symbols even where the study used another organism, and not in the table's order.

Column: 41431_2024_Article_1634.nxml-Table_2-Gene_symbol
Genes (30): SDCCAG8, IFT74, WDPCP, TTC8, BBS2, BBIP1, CEP164, NPHP1, IFT27, CEP290, TTC21B, BBS7, BBS12, TMEM67, MKS1, BBS9, IFT172, BBS1, SCAPER, ITPR2, MKKS, BBS4, SCLT1, BBS10, LZTFL1, ARL6, TRIM32, BBS5, CEP19, CCDC28B

Column: 41431_2024_Article_1634.nxml-Table_2-BBS
Genes (22): BBS9, IFT74, IFT27, BBS2, CEP290, BBS1, MKKS, WDPCP, ARL6, BBS10, TTC8, BBS12, BBS4, MKS1, SDCCAG8, BBIP1, LZTFL1, BBS5, BBS7, CFAP418, TRIM32, IFT172
